Paper: PMC8414975
Gene lists read by software from the paper's tables and supplementary files (Rummagene). Names were converted to human gene symbols, whatever the organism studied; row order is not kept.

Column: Table1.CSV--Supplementary_Table_1_Different_expression_genes_between_CCA_and_paratumoral_tissue
Caption: Click here for additional data file
Genes (1229): PDK4, CCL20, AOX1, PLAC8, UPB1, TNFRSF21, CHI3L1, SLC9B2, COL1A1, DBH, ADHFE1, MCC, PCLAF, PROX1, BCO2, MTTP, MS4A6A, SINHCAF, AHNAK2, ECI2, PKP2, FH, CD163, DEPDC7, NECAB2, OXER1, MAN1C1, ACOX1, UGT2B11, ITPR2, FAT1, CEACAM1, AFM, CNTLN, CAMSAP2, KAT2B, SLC41A2, UGT2B28, TFPI, PRAP1, DGAT2, UGT2B4, APOA4, TES, ECHS1, MAOB, SOX9, MTHFD1, ANGPTL6, C3, APOA5, COLEC10, BKGD, A1CF, PCCB, NPAS2, EGLN3, GNE, PPP1R1A, APOF, SLC25A47, FAM20A, SLC25A42, F7, TMC5, GCLC, CIDEB, IGFBP2, ADAM9, EDIL3, MT1M, CXCL14, SARDH, CMTM4, PKLR, PIPOX, SC5D, A2M, CSPP1, CPN1, PIK3C2G, ITIH1, STARD5, CDA, LIN7A, MYO1D, MGAT5, ZDHHC13, HSD17B4, SERPIND1, DMGDH, CFH, AKR7A2, SLC38A1, DBT, SLC6A6, APOC2, ASGR1, ACAT1, AGXT, SPINT2, ECM2, CHPT1, GSTA1, RIDA, SACK1B, SEMA3C, NFE2L3, ORM1, PNPLA4, SCARB1, CFI, GCNT4, TPM1, CYP3A43, SCCPDH, ANKRD36C, SLC10A1, ENPP5, CLDN10, TTC39C, OIT3, PSAT1, ETFB, GNMT, SIGMAR1, SOCS3, APOA2, HUNK, CEACAM6, PDE5A, HP, ADAM28, ITIH3, FZD6, IQGAP2, HSD17B13, SLC23A2, RDH5, SLC38A4, CXCL8, AR, CYP3A4, UBD, FNDC5, REEP6, GPHN, CXCL6, PMAIP1, SLC19A3, STAB2, PRC1, CST1, MUC13, EFNA5, ACAA1, FCN2, DCDC2, GCHFR, KLB, CFB, ACOT1, PRR15L, C7, TMC4, PPP2R1B, SLC22A7, SLFN13, GLDC, PLPP3, CLEC4M, LAMB1, ESM1, CDH11, TDO2, TNFAIP6, SMARCA1, BCHE, CYP4F12, HNRNPU, RGS1, TMEM267, C1orf116, HGFAC, ELOVL2, ABCA6, FDX1, HBB, CAT, ACY1, GABRP, ARL4D, PLG, VSNL1, RASD1, CD4, CDO1, BMP10, MS4A4A, MSI2, SERPINA6, AS3MT, RBP5, AMDHD1, UGT2B15, ADI1, SH3YL1, SCP2, FXYD1, QPRT, GBP7, GPD1, LRRC1, ACMSD, THBS2, GBA3, GLTPD2, DTL, DSG1, KIF23, DPP4, DPT, ALDH9A1, SFRP4, EPHX2, ADH6, ABCA9, CHMP4C, PROS1, DNAJC10, GCDH, ACSM5, ZNF292, DDTL, CLPX, HJV, MEGF9, RORC, ELOVL7, SLC22A10, EHF, MASP2, PEBP1, THRSP, BBOX1, GSTM1, BCKDHB, TTC36, OLFM4, SLCO1B1, CD209, TOP2A, UBASH3B, G6PC1, MST1, CCDC196, OTC, PI3, SLC27A2, FLNA, KDM5B, GADD45B, S100A11, HHIP, SNAP25, CENPF, GK, LYVE1, NQO1, TFR2, CYP2D7, PARD6B, TLCD4, ETFDH, BPHL, ALPL, UROC1, NIPSNAP1, PTGR1, SLC31A1, SNTB1, AMBP, ALDH2, APOM, SLCO2B1, CYP4V2, ADH1C, ABCG8, NR1I2, NUDT7, AGMAT, TMEM220, ACADL, LECT2, GPC4, CNDP1, CYP2A13, ZG16, RARRES2, FTCD, GPT, MARCO, FRRS1, CCNA2, CYP2A7, AGMO, SLC39A14, PGM1, BNIP3, HYAL1, PTPRB, SLC22A15, DSG2, RAB3IP, LPA, ECHDC3, GADD45G, TRAF5, XPNPEP2, GSTA3, ORM2, STIL, ACSL4, TMSB10, CTSC, GNAO1, AGXT2, ADH1A, TUSC3, CMBL, C4BPB, LXN, TCAIM, PTPN13, BIRC3, H6PD, GJC3, DAO, SPP1, KCND3, FLVCR2, ECHDC2, SERPINA7, RTP3, ANGPTL3, GRHL2, CTSL, ANXA3, ALB, BDH2, GLRX, PPP1R9A, DEPDC1B, MAT1A, TTPAL, INHBC, ADRB2, DHRS1, CP, SLC39A5, CYP2A6, EVA1A, ANLN, SPINK1, TMEM131L, PNPLA3, EDNRA, MPDZ, LIFR, GNA14, SLC6A12, KCNJ8, GDF2, IGF1, CHD3, CCNB1, LBP, ACOT13, NDC80, TMT1A, PCBD1, PRR11, C5orf46, CXCL12, CD14, FOXQ1, CHAD, SELENOP, MYO5C, SLC22A1, PAQR5, TFF1, LRP1, CES3, ARG1, GLUD1, SALL1, COL1A2, SLC22A25, GDA, TMEM156, BICC1, LDHD, PYGB, SEMA3E, IQGAP1, MYO1B, PZP, F12, BMPER, PAPSS2, IVD, TSPAN7, NNMT, STK39, FOLR2, ADK, MT1X, ITGAV, ARHGEF26, PCK1, AKR1E2, ACOT2, MME, SORL1, ZNF532, PFKP, SFRP2, PECR, RANBP3L, C8G, CCL16, PCK2, SPP2, RCAN1, ETNK2, ABCD3, CTH, COL12A1, UGT2B7, MIA2, MTHFS, CREB3L3, SOX4, AGL, FRAS1, SLC47A1, CYP4F3, SLC6A1, ATP2B2, ZNF385B, GPX8, CDHR5, TM7SF2, ACO1, ABCC9, C19orf33, SLC27A5, SCTR, GPAM, NAT2, ANXA4, CYP39A1, EPHX1, ITGA9, CLU, CXCL5, ACAT2, SERPINA1, MBNL3, PGM2L1, COL8A1, DHCR7, ENTPD5, ADGRG1, JAG1, FURIN, F8, OXT, MLXIPL, SLC39A6, BHLHE41, CYP2J2, OSGIN1, TMOD1, TTPA, HAL, FGGY, COL5A2, USH1C, MAN1A1, SMPDL3A, POF1B, ABHD15, CHST4, POU2AF3, FAXDC2, XDH, GYS2, TCTN2, STEAP4, CYP3A5, PLGLB2, SERPINA11, CLEC4G, KCNT2, AKR1D1, RBP4, NRARP, PPP1R3C, ACOX2, B3GALT2, TC2N, ASPA, PDGFD, PNPO, ALDH1B1, NHSL1, CFHR5, MACO1, CYP2C9, BAAT, IL6R, FUOM, ALDH7A1, CPED1, AZGP1, CCDC80, ALDOC, MTMR11, GLT1D1, PPARA, NPNT, PPP2R3A, CYP2C8, SLC25A33, GOT1, SFN, KRT23, SLC7A2, TM4SF5, CDHR2, CFHR2, MYEF2, MMAB, TCIM, MSMO1, SEZ6L2, RASAL2, SMIM14, GSTZ1, MGP, CRAT, TCN1, GATM, GYG2, HKDC1, EBP, G0S2, UBE2T, HAVCR1, PCTP, CHML, FGB, HIBADH, ASGR2, KLF5, PPP1R14C, BCL6, PLPP2, GJB2, SERPINC1, SLC43A1, HPR, ITGA3, SPRYD4, SLC22A3, AIFM1, SLC35D1, PCYT2, MT2A, ECT2, APOE, MYOM1, CDH6, ABCC4, ACSM3, ARL4C, KLF9, MMP14, FGL1, GIPC2, VGLL3, C8A, RGN, SLC46A3, ADGRG7, GAMT, SHMT1, SRD5A1, TMEM65, RETREG1, ZFP62, PIP4P2, SLC38A3, EPPK1, SDS, FAR1, APOC3, ARL5B, HEPN1, SULT1A2, KCNJ16, SLC16A2, CRHBP, GMNC, KHK, IGSF23, MYCT1, TLR4, FERMT1, TENM1, GPX3, A1BG, COL6A3, UAP1, TULP3, VTCN1, TPMT, RNF152, FXN, TENT5C, CLRN3, FAM135A, NDRG2, AASS, CCNB2, ANXA2, SERPINF2, HMGCL, ETFA, PTPN14, HLF, FMO4, INHBE, ABCC2, NR0B2, PRG4, SLC25A18, RAB27B, TAT, POLR1E, SORD, UGP2, C12orf75, ALDH5A1, AIG1, PROC, CYP2C18, PRKAA2, SGPP2, ACOT4, DHCR24, KLKB1, BMAL2, RAB25, S100A14, GLS, ABCA5, DPYS, MLLT3, TM6SF2, TST, DNASE1L3, SLC28A3, N4BP2L1, MYOF, CETP, CPB2, ACADSB, ANKS4B, C1R, ELL2, STEAP3, MAP3K1, MLIP, LDLR, IL33, TMEM176A, BCL9, ERLIN1, TIMD4, HPX, ELOVL6, EPCAM, PRODH2, MT1G, LIPG, ITIH2, GREM2, FXYD3, SERPING1, MMUT, APOH, HAGH, TRIM55, SPINT1, UGT2B10, ARHGAP18, MUC1, CST2, NFIL3, ACACB, AVPR1A, ADH4, BHMT2, HNF1B, VEPH1, PCDHB16, SULT1B1, PLLP, CTSE, MS4A7, PC, CD5L, VSIG4, SERTM2, SLC2A2, FGG, VCAN, CYB5A, POSTN, KIF11, CFL2, CLDN2, DUSP6, IL1RN, IGF2BP2, SMURF2, PEX19, CRYL1, APOC1, WNK3, SDC2, DIO1, HAAO, ABLIM3, CCL3, CYP8B1, COL4A1, HS3ST3B1, HSD17B8, MT1F, HSD17B2, FNDC4, KRT7, OSBPL3, AQP9, SLC2A1, SCML1, S100A8, MOCOS, TMEM176B, CYP2E1, CARMIL1, GREM1, FDCSP, SLC7A9, RASEF, TSKU, SHBG, KNG1, CFTR, PTHLH, QDPR, LRG1, HMOX1, ST6GAL1, LIPH, NPC1L1, GLUD2, SRPX2, SLC34A2, H2BC21, PEMT, SERPINA4, MBL2, CA9, ASL, MGST1, GALNT3, PLEKHH2, S100A12, FMO5, ACKR5, NSUN6, MKI67, TIGD2, MAP4K3, ENAH, PKHD1, AKR1C4, ABCG2, KMO, MFSD2A, LEAP2, LONRF3, SERPINA5, TUBE1, CGNL1, HAO2, CEACAM7, PAQR9, FBXO32, ADH1B, APMAP, PLA2G12B, ATP1A1, TGFB2, GOT2, SULF1, DDC, PROM1, SCRN1, CD36, BDH1, IGFBP1, ETS2, SULT2A1, NIPAL1, ATP11C, EGR1, DKK1, TTR, SLC13A5, GPLD1, ACOT12, HSDL2, LPIN2, NADK2, CES2, CAPN2, LPCAT3, GFRA1, GAS2, CYP2D6, PXMP2, RDH16, ITGA2, FNDC1, ECH1, DNAAF4, ZNF124, SLC37A4, GCSH, PTPRM, F10, GLYCTK, FMNL2, MRC1, PXDC1, INSIG1, PLA1A, CYP4F11, APOB, CNGA1, SEC14L2, ABCG5, RCL1, ETNPPL, GCNT3, FNBP1L, C8B, NFIA, ACAD11, SLC16A13, DCAF11, CLEC1B, XYLB, ALDH6A1, ASAP2, LONP2, NR1I3, CYP1A1, AADAC, SMOC1, TPX2, AHSG, DMRTA1, DGKH, SLC12A2, UGT2B17, ISOC1, MT1B, AKR1C8, ADRA1A, CXCL2, GHR, BACE2, UBE2C, APOA1, HADH, ALAD, ASAP1, HGF, IL18, ACSL5, FBP1, SPIC, ITPR3, MAML2, MYRIP, SH3BGRL2, HPGD, CYP2C19, YEATS2, TSPAN15, PCOLCE2, GCKR, ASS1, TM4SF1, FGA, F5, PRTFDC1, RNF125, MMP12, SLITRK3, HRG, SOX5, PYGL, CD248, PROZ, TPM2, CDC37L1, S100A6, SLC25A36, ASPDH, TBX3, RBMS2, GC, HMGCS2, C1S, PID1, IL33R, MFSD6, SCD, SEMA6A, STC1, FAP, TEX9, SLC17A3, ANKRD1, TBX15, ARSL, ESRP1, ARL14, SLC39A8, ESR1, PCDHB14, PGRMC1, PDZK1IP1, SUCO, HAO1, PANK1, LRIG3, CIP2A, FANCI, NID1, SAT2, CYP4A11, GLYAT, MITF, CTNND2, CDS1, C5, ITGB4, AGTR1, ABCA1, ZNF83, MECOM, SLC10A5, EDNRB, SPECC1, AKR7L, BORCS7, LAMA3, MTSS1, MLYCD, HSD17B6, KNTC1, ALDH1L1, PLSCR4, SLC44A3, NCEH1, PCNX2, PKD2, SLC25A13, GULP1, P2RY13, CPN2, MT1H, COL10A1, SUCLG2, B3GNT3, PAH, IBSP, ZNF512, NT5E, HPD, PTTG1, CYP2B6, ABAT, MOGAT2, LAMC1, GSTA5, F13B, DCAF16, NUSAP1, H2AC25, KDR, EPB41L4B, ACSM2B, C6orf141, VNN1, P4HA1, TESC, APCS, NRG1, PLA2G2A, THPO, LAMC2, PHLDA1, KCNN2, NEB, ACAA2, FYB2, LRRC2, DMKN, HSD11B1, BHMT, OAF, SLC39A10, SPATS2, F2, RIPK2, ADIRF, RUNDC3B, CDCP1, GCGR, CFHR4, GBP1, SLC22A9, ITIH5, ABCB1, MACF1, RHOB, SLC1A2, MACC1, DCXR, PHAF1, GMNN, CTHRC1, C6, COX6A2, SULT1E1, GRHPR, ALDOB, FMO3, HGD, ABCA8, CMTM8, SLC25A20, TMT1B, DHODH, NAMPT, PCDHGB2, PLP2, PHYH, PGLYRP2, ARHGEF38, FABP1, CD24, RND1, GLS2, TCEA3, CBS, AGT, PDE3B, GPT2, ACSS3, LYPD6B, CYP1A2, FGL2, FGD6, LRRC28, SLC7A11, ITGB8, ASNS, HNF4A, ITGA6, F11, MPEG1, PKM, CYP27A1, ALDH8A1, PON3, ABHD6, LAD1, HDGFL3, BTD, SLC30A1, ABCC6, CFHR1, ABCB11, IGF2BP3, SLC16A1, KDM8, ADAMTSL3, SLC25A10, OLR1, PON1, UBE2Q2, CECR2, ABCB4, SPTLC3, SLC51A, RASGEF1B, GCH1, ASPG, MASP1, ITIH4, CPS1, ANTXR1, AGR2, ALAS1, FST, IFT80, C4BPA, PAIP2B, ALDH1A1, SLC28A1, PBLD, C2, SELENBP1, EHHADH, HAMP, XBP1, SOD1, C9, SORT1, FAM117B, ZC2HC1A, IL13RA2, MPC1, SLC17A2, ANPEP, ACSM2A, FAH, ACADM, TANC2, F9, CD58, CYP26A1, RBKS, CYP7A1, CLYBL, LIPC, ERRFI1, CHN2, SCIMP, NUGGC, AADAT, SRD5A2, C3orf52, CCL4, RELN, MT1A, NR1H4, IYD, CFAP221, MINDY2, CPT2, AQP11, GOLT1A, STMN2, AKR7A3, DNAJC12, KRT19, GGCX, ANKRD36B, MAOA, CFHR3, GRB14, FETUB, UPP2, SERPINF1, INHBA, OGDHL, SRGAP1, DPYD, MMP7, CCL23, PFKFB1, CYP4A22, ENPEP, UGT3A1, PEPD, PMEPA1, ZC3HAV1L, SEL1L3, ANXA10, ENPP1, ACSL1, TTC38, FCN3, BLNK, CA5A, TRIB1, GALM, ANXA13, DHTKD1, DDT, TNFSF15, GGH, PLAAT3, SERPINA10, HABP2, SERPINA3, SLC17A1
